Paper: PMC8343180
Gene lists read by software from the paper's tables and supplementary files (Rummagene). Names were converted to human gene symbols, whatever the organism studied; row order is not kept.

Column: Data_Sheet_1.XLSX-Sheet3-869_genes_relevant_to_Cd-induced_nephrotoxicity_from_107_refs_in_CTD
Caption: blood or urine samples had been used. The final set included 107 references (see **Supplementary Sheet 1**)  Click here for additional data file
Genes (827): MT3 KIF23 DNAJA1 RND3 CAMK2G RPS6 AJUBA AMBP SESN2 PTPN21 THBS1 CDCA3 ELL2 E2F8 CASP9 FDX2 DTYMK E2F7 SRXN1 PNPLA3 COX8A PKP4 NOS3 AMOTL2 SLC25A5 TNFAIP8 KLK10 MTF1 TADA3 RAPGEF3 RACGAP1 PPIF NMNAT2 LSM10 CLIP3 UBE2J1 SLC7A9 GADD45A ZFAND2A MRPL1 BCL2L1 BUB1 PITPNC1 WDR46 RGS4 ADIPOR1 GAL3ST1 MAPK1 DNAJA4 TCF20 ANGPTL4 TINF2 SCN3A SKP2 VWF DEFB129 RHOV SCTR RGCC SLC19A3 KYNU MAP2 HTRA1 CCL2 GAS1 NUCKS1 ZNF358 POLD3 CREM PRLR SRPK1 ACTG2 CD47 CTSD POLM ERBIN WWP2 CXCL3 S100A8 PELI1 SSBP2 CXCL2 RAD1 METTL1 NBL1 HSPB8 ADORA2B RAB42 SCEL TMX1 DOK7 LRP2 PTGS2 H6PD PSMD14 UPK1B SIX5 LDHA NCAPG IGFBP4 STK3 SLC22A17 DLGAP5 AKR1B10 PRKCSH ASPM RTN4IP1 DUSP1 AVP KLK3 OAS1 TPBG TPX2 CASP12 FBXL20 CEP55 SPAG9 NOS2 IL6 GIPR ATF3 HNRNPH1 RALGPS2 ACAA1 DSTN HECTD3 SIGIRR BCL2L2 ENPP2 SOCS2 MDM2 FHL2 TDP2 GGT1 MXD1 CUBN GRHPR ADGRE2 LSR CHGA TXNRD1 PCCB KRAS MFN2 GCLC ENO1 RPS6KB1 FZD2 NAA38 BABAM2 HSPA8 ACTR2 ESD HK2 SOD1 TPD52L1 POLR3GL TH UBE2D3 SGCD AVPI1 B2M OAZ2 DLD LASP1 TSN CFTR HES5 GPR37 ATF6 MT1H PPARG CST6 SNAPC2 GINS1 OSGIN1 DMKN SELENBP1 UBA6 FUT3 CREB1 DZIP1 GALNT14 CAPN1 MICU3 TTC9 IFT46 COX5B ERRFI1 KLK8 NPC1 ERP44 SRPK3 RBP1 SLC26A1 CDCA5 MACROD1 R3HCC1L SLC30A2 IL15 CLIC5 LAMA1 LOXL1 SLC25A4 KLC1 PRC1 UBE2C CLEC2L PUM2 IRF2BPL ALAD NCOR2 KIF11 RAB34 GSTA4 CDKN1A CTF1 PRKAR1A CALCRL BTBD6 MSMO1 SFTA2 NET1 UTRN SLC5A1 ARPC4 PDIA4 CTBP1 TP53I13 SQSTM1 SYPL2 BCAT1 FGFR2 ANXA1 DBI G3BP1 FOSB IMPDH2 APLP2 ATP6V1B1 SLC37A4 LMCD1 SPNS1 RGS2 FGFR1 FLG GSTO1 CALR ITPA ATF4 SERPINH1 HMOX2 SERPINF1 PENK HSPA1B H1-10 SEMA3A CDK1 PMF1 MT1E IFRD1 MAFF GET1 CCNA1 TCF19 PPARA MT1M DEDD2 DLX3 FGF13 STX18 SNAP23 GJA1 SLC16A1 MTHFD2L CORIN RRM2 HMOX1 DLGAP1 CHPT1 CNTN4 NCOA7 UGDH B3GAT2 SLC39A1 NRTN RETSAT ALB CCNT2 EHMT2 PTMS PTBP1 YRDC CENPF CNEP1R1 FASTKD4 FUS CIB2 LY9 DCAF6 TRPC6 SLC23A3 PHLDB1 TACR1 AKR1C2 TMED10 TP53 RNF144B SLC16A11 KNOP1 SLC16A4 GEM NRG1 NDC80 SPC25 ANAPC11 ATG13 ADH5 PLAT TMEM37 MYH10 BLVRA MAF MMP11 CNN1 AREG S100A9 CD274 INHBA HGH1 GNG10 EIF2S1 GPM6A DNAJB4 TMC5 GCLM SETD2 FAT3 TTC19 PCDH8 ENTREP3 FKBP4 ATMIN PRRC1 ATP5PD SPHK1 NPY NUF2 ADAMTSL4 H2AX KDM5B NFE2L2 P3H4 IL27RA SMU1 PLAUR MTA1 SLC7A11 AUH MICAL1 GPR27 SLC13A1 MOCS1 MAOB GSTM1 SLC17A1 HSPA1A IL7 UBE2N CIAO2A KLF6 PELO EXOC2 GABRB3 RNF145 CSNK1G3 AIP LAMB3 CALB2 SNX10 TALDO1 BIRC3 COX10 CYP4F11 DLC1 PDHA1 TOP3B CHRDL1 TNFAIP3 CDCA2 MRFAP1 OAT KEAP1 GPR161 SLC30A1 UBE2D1 DIS3 SOD2 ECHDC3 ASH1L GSTA1 MAOA FBXO30 SNX25 BBOX1 GAL TNRC6B TIMM50 TCEAL9 MAPK11 MAD2L1 G6PC1 ERG ACOT8 HPS6 MYO1C SLC17A3 AAMP MT1B HSPA5 YIPF6 CAVIN2 SLC25A32 CYYR1 SAT1 CPE ZMYND19 SNRPF DUSP5 LRRC47 BANP KMT2A IL33R MALL MYLIP GPX1 HOXA7 CCNYL1 KCNC1 SLC5A2 OSTC EIF3M CHAF1A RRAD PYURF ATXN7L3B COPS4 KPNA4 BAG2 SCAMP5 SERPINB8 CXCL5 QKI TNPO1 LY96 SYT11 CYP4F3 CTTN MED20 PECR ANTXR1 ACTR1B NEK2 BRD1 ZNF114 TNIK PWWP3A ATG5 MT2A EIF2B2 SGK1 FOSL1 GTSE1 BRAF FANCF AP2B1 SRRM1 TMEM60 PHACTR1 RAB4A HSP90AB1 MPV17L SPINK1 PEBP1 OGDHL CLCA2 COA8 DNAJB6 ELF1 PER2 TFAP2B ATP5MC1 JADE1 SPP2 G0S2 DKK1 MED25 COX6B2 GRM8 FTH1 CLDN14 RASGEF1B ACHE MYC TBCA PAFAH1B2 RYBP PATZ1 MAFG HSPD1 AGXT2 DDIT3 SCD C3 SLC2A14 CXCL8 HAVCR1 DST HSPA1L IDS PPP1R15A AQP1 INPP5K RYR1 ZNF443 WIZ NR4A2 BPTF HSPE1 SIK1 VILL PTPRU EXPH5 ADM SH3TC2 CNN3 PLK1 HSP90B1 PER1 TUSC2 UBB BECN1 PSMD6 EGFL6 CLDND1 DLL1 SSTR2 ZNF568 SLC35F2 HSD11B2 FABP1 EIF5B EIF3D LRRK2 AURKA MCM4 G6PD EFNB1 CYP2E1 PPP2CA NDEL1 FBXO5 NELFA MAP4K5 SEC31A BAG3 AKIRIN2 WBP11 EGR2 MRPL3 PAG1 CLIP4 SRD5A2 PCF11 S100A6 KLK7 GPRASP3 ADRA2B CDKN2C MAPK8 PPP4R2 PLAU SNRNP35 PAX2 CHEK1 TSPAN31 MKI67 SMCR8 PTTG1 GSR CDCA8 SLC29A1 MAP1B PDK4 USP39 PLOD3 MT1A NFIL3 STARD3 THAP3 SCRIB CCNB1 NECTIN3 FGF6 SMC4 SULT2B1 BTF3 UBE2D4 GSTA3 GSPT1 TCN1 ELOB ANGPTL3 MGP TNFAIP2 NIPSNAP2 HSPA6 TGFBR1 CADM3 PLP2 SESN3 ANKRD1 CAT UPP1 STC2 GTPBP3 SLC5A3 TCF7L1 NUSAP1 TPD52L2 ASCL2 JUNB TMIGD1 PMAIP1 INPP5J THEM6 ALCAM LY6E TNPO3 BAK1 LRP12 ZNF107 NCAPG2 PPARGC1B FOS DNAJB1 PTGER4 ALDH1L2 SLC2A3 BAX CCDC88A PLS3 FOXE1 TMEM259 NCAM1 BIRC2 YWHAZ HBB TRUB2 SLC20A2 MAGI1 CALCA ARMC1 SCG2 MINDY1 IL13RA1 COQ6 KIF4A ILK TELO2 SELENOI NDUFV1 TNFSF15 LARGE1 JMJD6 UBE2D2 SLC22A12 GALNT7 JUND KYAT3 GNPDA2 CCAR1 CDC20 DNAJB9 KRT16 CDA CA12 IGF2R PPP2R1B TRIB3 PSMB1 BCHE CEP83 OLAH JUN CLK1 NRF1 SBNO1 EDN1 TBC1D15 MAP1LC3B RAPSN EGR1 CHUK HOXD10 TM4SF1 TSEN15 ATP5F1A CCNF AIFM2 NQO1 LUZP1 MIGA1 TK1 POLR3H XDH SCPEP1 SNX11 AKR1D1 KIF20A DIABLO BCL2 SERPINE1 ST8SIA4 IL7R ECI2 ABL2 DBNDD2 COL12A1 CCNB2 JKAMP CLEC7A HSPA4L GC TNFSF10 FNTB CXCL12 F11R CDKN3 JUP ARCN1 MSANTD4 EIF3A INTS6L BST2 HSPH1 ARHGAP35 USP47 AKR1C3 SFXN3 ANLN CASP3 TFRC HILPDA CASP7 EPHX1 ELP3 TTC33 UCK1 FANCI DUSP10 WAPL MAPK3 SPP1 RGS20 GPX4 TMF1 PRR15L ALDH1A1 CCNH ERN1 KRT6B FBXL5 CRYAB XPO5 EIF2B5 DNALI1 PNKD VCAN TNFSF13 RHBG RNASE6 TRIM16 GSTP1 MAPKAPK3 EMD FCRLA KDM6A LAMTOR5 BUB1B CSRP2 IRAK2 THRAP3 BMP4 ARF1 NABP1 CREBZF GNS NOP56 PLN HSD17B10 CAB39L AKR1C1 SREK1 SUMO1 SRPRA ADRB1 RILPL2 GSTA2 HSP90AA1 CDKN1B PPID CCNA2 TSSC4 CENPE SUSD5 ZNF503 NDE1 CDKN2B SLC2A5 BMP2 KLF13 PRDX2 TNF SQLE IGF2 CXCL14
